Source: Rummagene, which extracts columns of genes from supplementary tables. Genes are given as human symbols even where the study used another organism, and not in the table's order.

Genes (25): METTL3, WTAP, METTL14, YTHDF3, YTHDF1, ELAVL1, HNRNPA2B1, RBM15, VIRMA, RBM15B, HNRNPC, IGF2BP1, YTHDC1, ALKBH5, RBMX, METTL16, IGF2BP3, IGF2BP2, YTHDC2, LRPPRC, YTHDF2, CBLL1, FMR1, METTL5, ZC3H13
Column: DataSheet_2.xlsx-S6-Unnamed_2
Caption: Expression Omnibus (GEO) (https://www.ncbi.nlm.nih.gov/geo/), and the basic information of involved datasets are summarized in **Table S1**  Click here for additional data file

Genes (24): IGF2BP3, YTHDF2, LRPPRC, YTHDC2, RBMX, ZC3H13, HNRNPA2B1, YTHDF3, CBLL1, RBM15, RBM15B, ALKBH5, HNRNPC, ELAVL1, FMR1, VIRMA, IGF2BP2, METTL16, YTHDF1, WTAP, YTHDC1, IGF2BP1, FTO, METTL14
Column: DataSheet_2.xlsx-S6-Unnamed_3
Caption: Expression Omnibus (GEO) (https://www.ncbi.nlm.nih.gov/geo/), and the basic information of involved datasets are summarized in **Table S1**  Click here for additional data file

Genes (309): CCL5, GZMK, MAP4K1, SH2D1A, HLA-DQB1, IL16, CRIP1, PRKCB, DDX3Y, CD3D, IGF2BP1, NKG7, LGALS2, LYZ, TUBB3, CYBB, PLCG2, ALOX15, NKX2-5, LIFR, DKK1, SP140, BMPER, GMFG, ACAP1, FGD2, ARHGAP15, IL2RB, KLHL6, FCRL2, KLRK1, COL9A3, RARRES1, TFF3, FCRL5, MS4A6A, LY9, SIRPG, ALDH3A1, CD1E, PTPRC, AIF1, PNOC, LPXN, PTPRCAP, CD79B, DHRS9, MPEG1, PPP1R16B, CKAP4, JAML, NCF4, ARHGAP45, WDFY4, CSF1R, VNN2, ABI3, IRF4, WAS, ERAP2, SLAMF1, SCGB1A1, BAMBI, MSMB, KDM5D, FCER2, SLC6A8, IL2RG, C1QA, PYHIN1, ADAMDEC1, POU2AF1, C1QC, CD247, B4GALNT3, ARHGDIB, VPREB3, CD8B, SCIMP, RNASE6, C1QB, PTPN7, SLC44A4, PKP1, CCR5, CXCL17, LTF, ITGB7, GZMM, NLRC5, CFB, IDO1, PTGDS, RAB37, S1PR4, NCKAP1L, JSRP1, HCK, LY86, CSPG4, ALOX5, TEAD2, MAGED4, GIMAP4, PXDN, SLAMF7, SUSD3, GIMAP6, GPR18, CCL19, EVI2B, SLC34A2, ADAM28, SIT1, ARHGAP30, LDOC1, APBB1IP, ZAP70, LARGE2, FEZ1, GIMAP5, SELPLG, SPI1, TRAT1, CD38, CD19, MZB1, P2RY13, CTSW, DOCK8, LRP4, ICAM3, CLDN3, PVRIG, AIM2, MMP28, CD3E, IRX1, COL9A2, TSPAN1, ITGB2, SFRP1, CPNE5, FUCA1, CD2, CR2, IL1R2, CD53, PARVG, CD6, CORO1A, FCRLA, RHOH, MFAP2, IGSF9, ITGAL, HILPDA, XBP1, CCR7, TNFRSF17, CD180, TAGLN3, CD8A, ARHGAP9, GZMH, RGMA, IL33, SLA, UCP2, MEI1, CCDC69, PIGR, DUSP9, IGF2BP2, CCR6, ITK, MSI1, PRF1, CLU, PLA2G2D, KLRB1, FBXO17, HLA-DQB2, IRAG2, ANO1, ARHGAP25, ITGA4, TNFRSF13B, CLEC10A, ZBP1, BPIFA1, SNX20, SLAMF6, GZMA, CXCR6, LAPTM5, SLC40A1, TIPE2, MS4A1, CHI3L2, MEX3A, CXCR5, DOCK2, DERL3, PCED1B, S100B, SKAP1, RASAL3, CD4, ANKRD29, SOX10, CD27, BPIFB1, FOLR2, CXCL9, LAT2, SMO, PIM2, ST6GAL1, B4GALNT4, CD5, FERMT3, TAGAP, SERPINA1, DOK2, GPR34, IGFLR1, PLD4, CD79A, GJB6, CAPN6, TLR10, TBC1D10C, RPS4Y1, CALHM6, C3, RCSD1, MNDA, IRF8, STAP1, RASGRP2, CD37, CD22, CSRP2, BLK, BTK, FCGR2B, GDF11, LAX1, P2RY10, ALKAL2, ATP2A3, LRP6, P2RY8, CD48, NCF1, ABI3BP, MFNG, ACKR3, MIA, FOXQ1, CP, GAPT, SELL, PARP15, IGSF6, PLEKHS1, PLAC8, BANK1, LAMA1, FGL2, SELENOP, CSF2RA, GPM6B, CYTIP, CST7, HCLS1, HLA-DQA1, LSP1, CYP4B1, PTPN22, CD3G, IL10RA, COL4A2, CD52, SRGN, DNASE1L3, VCAN, CXCR3, UTY, MAGED4B, SLPI, EVI2A, TRAF3IP3, SAMSN1, IGLL5, SASH3, MYB, SLCO2B1, ITM2A, TIGIT, HCST, CD7, BIN2, GIMAP7, CPVL, GZMB, RAC2, SAA2
Column: DataSheet_2.xlsx-S7-Unnamed_2; DataSheet_2.xlsx-S8-Unnamed_2
Caption: Expression Omnibus (GEO) (https://www.ncbi.nlm.nih.gov/geo/), and the basic information of involved datasets are summarized in **Table S1**  Click here for additional data file

Paper: PMC8776994 (part 2 of 2)
